Paper: PMC8101112
Source: Rummagene, which extracts columns of genes from supplementary tables. Genes are given as human symbols even where the study used another organism, and not in the table's order.

Column: 40364_2021_Article_280.nxml--Gene_Symbol
Caption: signaling. All the PTMs relevant to tumor reversion are summarized and discussed in Table **2**  Post-translational modification, and other molecular events involved in tumor reversionRB1p27GATA1PRKD1GSTP1RARB, CST6, CDKN 2A and CCND 2PP14NEU1FAKP53GM2/G M3CDKN2A or P16
Genes (8): PRKD1, TP53, PAEP, GSTP1, RB1, PTK2, NEU1, GATA1

Column: 40364_2021_280_MOESM1_ESM.xlsx-Sheet1-Official_Symbol_Interactor_A
Caption: In humans, the Translationally Controlled Tumor Protein (TCTP) is encoded by the TPT**1**  Additional file 1
Genes (31): CDK2, PER2, NKX3-1, RBBP6, CALM1, APEX1, SPP1, MSH2, EEF1D, SIRPA, KRAS, MYCBP, EEF1A2, VHL, AGR2, FANCD2, RAD51, NOTCH3, TBCB, LIG4, BCL2L1, MDM2, FOXA1, FANCA, HSPB1, TPT1, MCPH1, BAG3, EEF1B2, LRRK2, IKBKG

Column: 40364_2021_280_MOESM1_ESM.xlsx-Sheet1-Official_Symbol_Interactor_B
Caption: In humans, the Translationally Controlled Tumor Protein (TCTP) is encoded by the TPT**1**  Additional file 1
Genes (160): STT3A, ANAPC1, POLR2L, BID, ACIN1, USP7, UBE2A, TMT1A, NBN, UFC1, API5, RAD23B, UBE2K, OTUB1, PPP4C, SUMO1, NDUFB6, UBAP2L, CDKN2A, SGK2, PTGR1, LACC1, H2BC11, TMED10, TUBB2A, USP11, USP14, RANBP2, POLR2G, PTGES2, PCLAF, NDUFB8, NPEPL1, UBQLN1, RFC3, EIF3B, RAD51B, NDUFA9, TOP1, UBE2R2, DUSP12, PRKDC, WDHD1, RBBP7, PDCD6IP, MAP2K2, DNAJC5, RAD23A, HM13, UFM1, APP, UBE2T, FAIM, HDGFL3, SUGT1, UCHL5, POLR2H, PDS5A, FARSB, BRAT1, MANF, EIF3I, UAP1, MAP2K1, VHL, DNAJA1, MCMBP, DNAJC11, TRIM52, MCM6, DNAJC9, BCCIP, UBE2V2, PRIM2, CALR, APOBEC3B, BCL2L1, SLC45A2, MORF4L1, TMED9, COPS3, CKAP5, UBE2E1, MTHFD1L, DNAJC2, TPD52, TIMMDC1, UBAC2, USP9X, EIF2AK2, DNAJC21, CYP51A1, UBQLN2, LIMA1, DCAF7, H2AC20, TRIP13, G2E3, POLR2D, PRPS2, BTAF1, ATXN10, DBN1, CCAR2, DNAJB4, UTP15, POLR1D, UFD1, HUWE1, PRPSAP2, MDM2, CYFIP1, MSH2, DNAJB11, H2AC21, MTHFS, MRE11, SAMD9, UBE2N, UBE2D2, DYNC1LI1, LYAR, MCL1, TP53, UQCC2, BPNT2, GADD45GIP1, PDCD6, ATR, POLR3B, TRIM28, MPRIP, POLR2K, CHD4, HDGF, RPLP1, DIDO1, CST7, USP5, RECQL, MAP2K3, MAPRE1, RNF181, UBE2G2, NDUFA13, ZC3H14, DNAJB12, MAGED2, TPT1, H2AZ2, HDAC2, UBE2L3, UBE2O, LIG3, PAFAH1B2, SART3, EEF1A2, MACROH2A1, MTA1, UBE2G1
